Paper: PMC9001725
Source: Rummagene, which extracts columns of genes from supplementary tables. Genes are given as human symbols even where the study used another organism, and not in the table's order.

Column: 41467_2022_29342_MOESM4_ESM.xlsx-Fig_6_a-Unnamed_0
Genes (255): SEMG2, ASPN, SYCE3, TNNI3K, OAZ2, MT1A, FAM9C, PXDN, CLCNKB, TPM2, LGALS1, NPHS1, SPATA31E1, STARD9, BSND, DCUN1D3, LMCD1, MARVELD2, TC2N, CSPG4, SLC27A2, VGF, PPP1R14A, PLA2G2D, ACTN1, TEAD2, HSPG2, PCOLCE, TMC7, LHFPL1, TPD52L1, FANCC, LDLRAD2, KIAA1614, COL3A1, TBC1D3G, MFGE8, FGFR1, PTPRR, MYH3, CXCL5, COL5A1, KRTAP5-10, SSTR5, VWA5B1, RBPMS2, GCK, LIMS2, FAXC, CCDC80, HS6ST3, ACSM2A, PTHLH, RTL8B, FGFR4, ADAM11, AOC3, FHL3, TSPAN10, OCLN, NT5C1B, RBFOX3, HPGD, CTSK, PPFIBP2, SGK2, FBXL7, DAPK1, LAMA4, PDLIM7, HSD3B1, CXCL8, SAMD14, P2RX1, CCL15, CLCN3, SCAND3, SLC2A4, DPYSL3, MAP1A, TMEM179, TPM1, MXRA7, COL6A3, THBS2, CRYBG2, TMEM220, DNAJC25-GNG10, TGFB1I1, FOXR2, AMN, SMTN, MYH11, FLNA, ALDOB, FOXA1, NRP2, SFRP4, POGLUT1, ERN2, TAGLN, IDH1, ROR2, WWC1, NPHS2, GIPC2, GNAT3, CCDC71L, CTSE, CD3D, PBX4, PTGS1, CCSER1, NLRP2B, COL4A2, OLFML2A, SORBS1, BANK1, FAM20C, INHBA, NID1, CAVIN3, TNFSF15, ICA1, FOXQ1, PPARG, TAFA1, GSN, HAVCR1, PLP1, SVIL, CA9, ACTG2, COL16A1, ACSF2, HMGCS2, FBXO32, HNF4A, CRX, COL6A2, ELL3, COL5A2, MYOD1, VIPR1, TUBA1A, FUCA1, TRAK1, SLC22A12, SYTL5, KCTD16, UGT1A1, SCNN1B, PTER, FLNC, UGT1A7, MFAP2, ST3GAL5, PACSIN1, RSPO3, UGT1A9, KCNH2, SPARC, KLK12, PTGIS, SEMG1, SH3PXD2B, LMOD1, ADAMTS2, POF1B, DCHS1, SIDT1, UGT1A10, MAP1B, KRT83, RAB9B, COL1A2, CTHRC1, SCARA3, MYADM, ESPNL, TMEM51, CIB3, ANTXR2, CILP, MYL9, CRTAC1, CSRP1, PKDCC, NIBAN1, BHMT, SLC22A2, SLC6A17, ADH1C, G0S2, CORO6, DDC, TSPAN12, AARD, SLC44A3, CT45A10, KLK10, ADA, OR2K2, RYR3, RFLNB, TBX10, CPXM2, LRRC31, HTRA3, NAT8, SLC47A2, PSD, F7, MSRB3, YBX2, PLEKHA7, ACTR3C, MCAM, NECAB1, SERTM2, IGF1, ARHGEF25, SLC34A1, ECM1, TMEM65, HSD17B2, S100A5, OPN1MW2, GLIPR2, DES, ABCC3, DCHS2, DENND2D, MYLK, PYGM, MYO7B, PI15, SPATA31C1, MMP12, ITGA5, ERP27, FN1, CT45A9, ACCSL, PCP4, PRR27, DDR2, TNS1, UGT2A3, CALD1, ACP6, FRRS1, ARMH1, NCS1, PDCL3
